Source: Rummagene, which extracts columns of genes from supplementary tables. Genes are given as human symbols even where the study used another organism, and not in the table's order.

Genes (9): ACKR2, BAG6, C6orf47, CLIC1, DIO2, GPANK1, MAB21L3, MSH5, PRB3
Column: v1.xml-Table_4-Number

Paper: PMC13571317
